Paper: PMC13813933
Source: Rummagene, which extracts columns of genes from supplementary tables. Genes are given as human symbols even where the study used another organism, and not in the table's order.

Column: v1.xml-Table_1-BCL-2_family_protein
Genes (9): BAD, BAK1, BAX, BBC3, BCL2L11, BCL2L2, BID, BOK, PMAIP1
